Paper: PMC5290715
Gene lists read by software from the paper's tables and supplementary files (Rummagene). Names were converted to human gene symbols, whatever the organism studied; row order is not kept.

Column: cpn-15-047.nxml--Gene_symbol
Caption: “hgug4112a.db” package.21 Ten of these genes (or loci) had previously reported associations with ASD (**Table 2**)  Nineteen probes significantly dysregulated* in the ASD training sample compared with the unaffected control’s training sampleNumber of reportsHSF2RFX1NPM1MIER2MRPS31TC2NPKMC12orf29JADE2ACKR3ARHGAP15ATP6AP1TAPT1-AS1TMEM41BDCAF11
Genes (14): PKM HSF2 ATP6AP1 DCAF11 TMEM41B TC2N ACKR3 RFX1 ARHGAP15 NPM1 MIER2 JADE2 RLIG1 MRPS31
